Paper: PMC5996464
Gene lists read by software from the paper's tables and supplementary files (Rummagene). Names were converted to human gene symbols, whatever the organism studied; row order is not kept.

Column: 12859_2018_Article_2215.nxml--Dataset
Caption: embryonic stem cell datasets [31], corresponding respectively to the transcription factors Oct4, STAT3 and Sox**2**  Number of peak sequences for each of the five ChIP-seq datasetsGATA1SOX2OCT4STAT3KLF1
Genes (5): POU5F1 STAT3 SOX2 GATA1 KLF1
